Paper: PMC13337025
Source: Rummagene, which extracts columns of genes from supplementary tables. Genes are given as human symbols even where the study used another organism, and not in the table's order.

Column: ADVS-9999-e76003-s001.docx-0-antibody; ADVS-13-e76003-s001.docx-0-antibody
Genes (19): CD19, LAG3, TIGIT, SELL, CD69, CXCR3, CD86, PTPRC, KLRG1, CTLA4, IL7R, ENTPD1, TBX21, ICOS, CD80, CD44, EOMES, CD4, CD27

Column: ADVS-9999-e76003-s001.docx-1-antibody; ADVS-13-e76003-s001.docx-1-antibody
Genes (21): MSR1, CD38, XCR1, CD163, CD19, CD24, PTPRC, CCR7, IL10, CD274, MRC1, CD86, CD4, ITGAE, CD40, CX3CR1, CD83, CD80, CCR2, CD44, SIGLEC1
